Paper: PMC4397860
Source: Rummagene, which extracts columns of genes from supplementary tables. Genes are given as human symbols even where the study used another organism, and not in the table's order.

Column: 12864_2015_Article_1448.pdf-34-Entrez_gene_name
Genes (19): ID1, NANOG, KIT, CLIC6, TKTL1, UPP1, GPC4, A2M, SOX2, OTX2, HNF4A, LGALS4, NID1, SLC4A7, CAV1, PDGFRA, HAS2, FLRT3, GRP

Column: 12864_2015_1448_MOESM2_ESM.xlsx-Table_S2-Entrez_Gene_name
Genes (450): LGALS4, PLAC8L1, GCA, DPPA3, UGT8, TNFAIP6, FAM149A, TUBA1A, FAM117B, RPL36A, PNMA2, ANKRD31, MAOB, ZNF382, GSC, C8A, STMN2, TOP2A, CDH2, PDYN, CHST2, IGFBP4, SLC35G1, CAV1, IRGQ, TMEM243, AK3, RALY, S1PR1, LRRC3, SPARC, MYO10, ACTG2, TKTL1, ZAP70, SLC1A3, SCNN1B, DGAT2, KATNAL2, HMGN5, MYL9, CAPN8, NADK2, EDN3, MLH1, CLDN10, DDIT4, SLC30A4, PHLDA1, BDH1, PRSS12, NSDHL, IFITM2, FGF2, ZNF569, PLAT, STMN1, EPS8L1, ATP13A5, MSMO1, POU5F1, SLC11A2, RSPO3, TUBA8, NEFL, KRT7, XPO7, DUSP4, ATP8A1, AKAP12, AHCYL1, NID1, TCF7L2, SLC16A7, BCOR, ARG2, FRZB, PRDM1, ZNF529, AP1AR, IL6ST, L3MBTL2, POGLUT3, ALPL, ICAM2, CTSA, LITAF, AKR1B1, TACSTD2, JAM3, BTK, FBLN1, FKBP1B, AVIL, ABLIM3, MYO1B, CBR3, LXN, GOT1, MYOM1, SLC7A3, KLRC1, TMEM131L, PRSS23, P4HA3, MICAL2, SERPINF2, SH3BGRL2, FABP7, ZBTB44, THBS4, ABCG5, PDGFRA, ZNF570, GNG4, LDLR, ZIC3, HAS2, ROBO4, CNKSR3, RNF152, KANK2, PTPRK, SCOC, ACAT2, KCNK2, GPR68, COL5A2, WNT2B, ZIC2, PRDM14, NME1, CRIPTO, RTN1, SLC9A9, STAT3, ARL3, SYT11, OCA2, AMIGO2, ACSL4, PACC1, TNRC6A, EPS8, CYGB, CKB, DHRS7, SPRY4, SCIN, INPP1, SLC13A3, SCHIP1, LAPTM4B, RRAD, CA13, KLK7, ALDH1A3, CAPN7, SLC8A1, C3orf70, GJC1, NRP1, CD59, NME4, SERPINB5, HLCS, MYH1, SEPTIN3, ACTRT3, STXBP6, ADH6, GKN2, TTC28, PGD, CHSY1, STK38, MGST1, LFNG, ZNF462, TGM2, CLIP2, COL18A1, RIOX1, TMOD2, SASH1, BBX, CIPC, NPTXR, SNCB, FN1, PDE4D, HERC5, PRPH, DSCAML1, PAGE4, CCT6B, RNF213, CCL24, IRF1, HNRNPA0, SELP, MCUB, OTX2, HNF1B, C12orf75, PFKM, SELENOP, ARF5, FGFR4, LHFPL6, AHCYL2, UCK2, ADGRD1, SNAI1, FOXO4, L1CAM, PBX1, COL4A1, MSH2, INSIG1, PGBD5, DHCR7, SLC23A1, NOSTRIN, SLC27A2, CLEC4E, NANOG, IDI1, HLTF, ID3, SSB, SNRPA, PRKCB, SCARB1, HELLS, MS4A8, CDC42EP4, JAM2, CYP51A1, DMTF1, FEZ1, SCD5, WNT11, ANXA3, PCOLCE2, IMP4, FST, SPOCK1, GLUD1, HDAC2, CTNND2, RAD54L, JAG1, PLS3, SLC25A20, PPP1R14B, RGS20, DAB2, KDM2B, CHN1, PCP4L1, LSS, ARHGAP18, CD8B, KAT7, TUBB2B, MAPRE2, MOB3C, MIS18A, CA4, SLC4A7, SPRY2, PMM1, MAP1B, LRAT, DENND5B, ARMCX2, ZCCHC17, SLC25A21, SQLE, IL4R, RCC1, PIM2, CD47, LRRC49, C4orf46, MT1E, HMGCR, SMARCA2, SLC23A2, SERPINH1, VIM, PALM2AKAP2, PRICKLE1, ATP10A, EMILIN2, IDH2, SRSF2, ANXA1, MAP4K3, CYP1A1, MMD, ETS1, SLC13A4, ZNF710, HMGCS1, RFC1, ADGRA3, MOCS2, SLC16A12, DIPK1C, LMO2, TACC2, MID1, SPIC, UGCG, ID1, SGPP2, SH3BGRL, SOX2, TFRC, STARD3NL, IL13RA1, FXYD6, PPP1R14A, CD36, KIAA0753, BEX2, RPIA, PYGL, FCGRT, GPC4, CCNA1, A2M, IFI30, ENPP1, ALDH2, CFB, TSPAN7, RASSF10, PHETA1, KRT19, PDE6C, GSDME, GFOD2, GPRC5B, SORL1, HNF4A, BCO2, CLIC6, ORC1, MME, APBA2, PRKACB, GJA1, RASGEF1B, NUCB2, TMEM17, FABP3, SLC39A10, FDPS, KLB, GATA3, GRP, GRAMD1B, PLIN2, MEIS2, RBM20, CD46, UNG, CARD19, ADGRG2, AP1S2, S100B, ARMCX4, OSTF1, HSD3B1, C1orf146, KCNK1, RBMXL2, SCD, NRG2, PFKFB4, PITX2, FRMD5, EID3, FGF12, RNF125, PSIP1, ASAP1, SIPA1L1, H3-3A, MFAP5, SUSD3, TIFA, MAP7D3, INPP5D, DHFR, MIS18BP1, GRAMD1A, MFSD2B, SUSD1, CTSC, GLI1, SC5D, CMKLR2, GPCPD1, ALDH1L2, STAMBPL1, PRKCI, TNP1, PTMA, CTHRC1, DPYS, SERPINB6, GADD45A, MRAS, ADD2, SLC22A5, ACLY, SHISA2, PGAP6, DCK, SPP1, SLC35D2, FYN, TMX2, ST6GAL1, GPR160, KIT, CILK1, EVI2B, RAB30, NEDD4L, UPP1, ACVRL1, CACHD1, POFUT3, NREP, GLI3, ARID5B, TPPP3, CORO2A, HSPB1, IL33, USO1, ROCK2, STX12, NCOA1, SOX5

Column: 12864_2015_1448_MOESM2_ESM.xlsx-Table_S4-Entrez_Gene_name
Genes (66): PDGFRA, AHCYL2, PHLDA1, CYP1A1, SPRED2, NAP1L5, IFNW1, ZFTRAF1, MEIS2, DHRS7, UBD, FBP1, RSPO3, NPTX1, DUSP4, FBLN1, SLC1A3, ETNPPL, RBMS2, CYP1B1, TGM2, DUSP6, ADD3, GKN2, MAP1B, JAM2, SERPINH1, MFAP5, JAKMIP2, TMEM150C, MYL9, LASP1, SELP, PSME1, CD8B, SYTL3, EMILIN2, VIM, USP18, MYBPC1, MAP1LC3C, PRPH, EGR1, S100B, SPRY4, C8A, FAM47E, PTPN18, FOLR1, ANKRD1, NLRP14, NID1, PKIB, CTSC, CKB, P4HA3, TIFA, FST, TENM4, PDYN, CFAP90, NANOG, PRSS12, HAS2, ADH6, SLC35G2

Column: 12864_2015_1448_MOESM2_ESM.xlsx-Table_S8-Gene
Genes (7): FN1, CDX2, HMGB1, SOX2, POU5F1, KRT18, NANOG
